Gene lists read by software from the paper's tables and supplementary files (Rummagene). Names were converted to human gene symbols, whatever the organism studied; row order is not kept.

Genes (12): CYP24A1 CYP2J2 PTGIS CYP4F2 CYP17A1 CYP1B1 CYP19A1 CYP4A11 CYP2D6 CYP2C9 CYP1A2 CYP7A1
Column: APJCP-19-2057.nxml--CYP
Caption: Examples of Some Diseases Associated with Cytochrome P450 EnzymesCYP2D6CYP19A1CYP2C9CYP1B1CYP4A11CYP4F2CYP8A1CYP2J2CYP24A1*CYP7A1CYP1A2CYP17A1CYP17

Paper: PMC6171375
